Gene lists read by software from the paper's tables and supplementary files (Rummagene). Names were converted to human gene symbols, whatever the organism studied; row order is not kept.

Genes (18): PROM1 ITGB1 CD68 CX3CR1 THY1 FCGR1A PECAM1 CCR6 PTPRC CD36 ANPEP MBP CD47 GFAP ADAM17 L1CAM CD44 NCAM1
Column: fimmu-15-1478786.nxml-Table_2-Epitope

Genes (48): EGF GALC LAMP1 IGF2R ENO2 CD63 ITGA5 VCAM1 ITGA6 CD180 GFAP CD36 PTPRC L1CAM ICAM1 CD38 CD68 THY1 TH PECAM1 FCGR1A ANPEP ITGB2 PVALB BDNF CD9 CDH2 ITGB1 CD47 NEFH SYP NCAM1 IFNGR1 CD24 MBP CD44 CD81 CSPG4 CCR6 ADAM17 ITGA1 TUBB3 CLDN5 CX3CR1 PROM1 ERBB2 APP MCAM
Column: DataSheet1.docx-0-Antibody

Genes (32): PROM1 PTPRC CD63 CD9 ERBB2 ITGA1 ITGA5 IFNGR1 CD81 CX3CR1 ANPEP ICAM1 CDH2 EGF GFAP CD36 CD47 CD24 THY1 IGF2R PECAM1 BDNF CD44 ITGA6 SLC1A3 CD68 ITGB1 L1CAM VCAM1 CD38 NCAM1 CSPG4
Column: DataSheet2.xlsx-Panel_A_Raw-Antibody

Genes (29): SLC1A3 CD38 VCAM1 BDNF CD24 L1CAM THY1 EGF IGF2R CD36 PECAM1 ITGA5 NCAM1 IFNGR1 PTPRC ITGA1 CDH2 CSPG4 ITGB1 CD68 ICAM1 ANPEP CD44 GFAP ITGA6 PROM1 ERBB2 CX3CR1 CD47
Column: DataSheet2.xlsx-Panel_A_normalized-Antibody

Genes (16): MCAM TUBB3 MBP SYP GALC LAMP1 ITGB2 FCGR1A PVALB ADAM17 ENO2 TH APP CD180 NEFH CCR6
Column: DataSheet2.xlsx-Panel_B_Raw-Antibody; DataSheet2.xlsx-Panel_B_normalized-Antibody

Paper: PMC11656158
